Paper: PMC12514455
Gene lists read by software from the paper's tables and supplementary files (Rummagene). Names were converted to human gene symbols, whatever the organism studied; row order is not kept.

Column: HBM-46-e70357-s002.docx-0-Control_ID
Genes (8): C12orf57, C2, C3, C4A, C5, C6, C7, C9
